Paper: PMC5989606
Gene lists read by software from the paper's tables and supplementary files (Rummagene). Names were converted to human gene symbols, whatever the organism studied; row order is not kept.

Column: jiy173_suppl_supplementary_lachmandas_table_s4.xlsx-Sheet1-Table_S4_Metabolic_genes_differentially_expressed_in_TST_relative_to_saline_skin_injection
Caption: TST versus saline injection in patients with active tuberculosis disease (Supplementary Figure S1 and **Supplementary Table S4**)  Click here for additional data file
Genes (292): TP53I3, PSAT1, PIK3CG, AHCYL2, MPST, JUN, GADD45B, PIK3C2B, IMPA1, ME1, GNAI1, ATP6V0A1, GAMT, UCK2, SDSL, PYCR2, INPP5D, ERBB2, ANPEP, TCIRG1, PPP2R3C, INPP5A, ADPGK, IL6R, COL4A1, CCND2, ITGB7, COL4A2, ME2, SAT1, ULK1, IL4I1, DCK, ACSL5, CNDP2, TNFRSF10B, PIP4K2A, TNF, HACD2, GPI, TIAM1, MMP1, GNG5, EEF2K, NT5E, CAT, IDH2, ACOT4, MCL1, MMUT, PGAM2, RELA, COX8A, PRPS1L1, DGKG, SLC27A1, CREB3, ENTPD4, ULK3, PPA1, ACSL4, PKN1, RAC3, COX4I2, GPX1, ALAS1, COL4A5, GNAI2, ORAI1, GSTM1, PLCG2, GPHN, PDGFC, TYRP1, PRKCZ, ARG1, EIF4E2, ATP6V0E1, PLCB2, FASN, TCL1A, PRLR, MKNK1, GLI3, TIMP1, CREB5, RAP1B, ALDH5A1, ATF4, ATP6V1C1, BCL2L11, RHOA, ITPR3, INPP1, DNMT3B, BPNT2, IDO2, CAMKK2, FASLG, EEF2, IDO1, MAOB, GGT6, HIF1A, ALDH6A1, LAP3, ODC1, RRM1, PRKAB2, GLUL, ATP6V1B2, PIK3AP1, RAP1A, MLST8, G6PC3, CANT1, LAMB4, GSTA3, POLA2, IL3RA, ACOX1, OSM, GGT5, FLT1, NDUFV2, MCEE, PLCD3, GSTK1, POLE4, MAP2K1, PGAM4, NT5C2, ANGPTL4, ATP6V1E2, VAV1, SGK1, SDHB, OXTR, PGF, ACAT1, UPP1, CSF1R, CDKN1A, APAF1, ITGA5, COL4A6, INPP4A, FBP1, PHGDH, CASP8, MAOA, TECR, PFKM, SHMT1, GSTM3, SYK, SLC27A2, IKBKG, IGF1R, CYBB, CD19, RAB8A, LHPP, ENTPD3, RAC2, CMPK2, PPA2, PDE3B, ITGA4, IL6, RPS6KB1, LAMB2, ITGB5, NDUFB3, OSMR, TFRC, ITGB6, CSF3R, THBS1, OCRL, PGK1, LDHA, BAX, GSTA2, SUCNR1, CDS1, EFNA5, CASP3, INPP5K, JAK3, ULK2, PFKP, PRKCB, NOS3, ALDH3A2, AKR1A1, MCCC2, DCT, ADCY7, DGKD, ALDH4A1, CUL2, ATP5MC3, POLR3D, CSF3, COX10, GAPDH, RRAGC, CHRM1, AGMAT, KYNU, ATP6V1G1, NAGS, CDK6, IFNGR1, RPS6KA1, IL2RA, DDB2, MAT2B, SMS, JAK2, CASP9, IDH3A, CDS2, ELOVL6, GALM, GABARAPL2, GSTA5, ALDOA, IL4R, PIK3CD, IFNGR2, HK3, GCSH, RAPGEF4, NFKBIA, NOS1, ATP1A2, VAV2, IL7R, PTGER2, RXRA, NME3, PGAM1, PPP2R1B, ADSL, SHISA5, KDR, CAB39, GSTO1, SRC, STAT3, ABCC4, GADD45G, EGLN2, NFKB1, CCND3, TLR2, DPYD, PRPS1, ACSBG1, POLR3K, PPP1CB, PGD, IFNG, PIK3C2G, PTCH1, ITPKB, GFPT2, TNC, PPT2, GNG10, BPGM, PLOD3, IRS2, EFNA4, GNGT2, ACLY, AKT1S1, EIF4B, IFNAR2, TYR, NRAS, ASL, EIF4EBP1, ILK, FAS, PDE4B, POLR2K, ITGA1, CALML5, ENO1

Column: jiy173_suppl_supplementary_lachmandas_table_s3.xlsx-Sheet1-Table_S3_Genes_annotated_to_human_metabolic_pathways_by_KEGG_database
Caption: no duplicate genes and no annotation to the original pathways (Supplementary Table S2 and **Table S3**)  Click here for additional data file
Genes (1422): POLR1F, ACSS1, DUT, UQCRC1, RAPGEF4, ELAVL1, COX17, COL6A3, NDUFC1, PPP1CA, NME5, GABRQ, FGF11, SESN3, PIK3C2B, PIP4K2C, KDR, ACADM, PPP2R1B, PGF, IFNA14, CAMK2D, MAOA, ENO3, CNDP1, GLI1, PAK1, HAGHL, COMP, NME1-NME2, TLR4, UPP2, HCAR2, POLR1B, IFNGR1, DNMT3A, IDH3A, FADS2, IL2, ITGA10, SETD2, VWF, CTPS1, PGD, GIPR, UQCRH, RPEL1, MDM4, SETDB2, DLD, TNF, DLAT, CDK4, SETD1A, PPP2R5B, ACADS, PRKAA2, ELOB, UPB1, HSP90AA1, PPP2R5A, MAP2K2, SLC6A13, COL4A5, HRAS, CDC37, MDH2, RYR2, CCND1, ATP6V1G3, GABRG3, NDUFS2, CCNA1, SLC2A4, POLR3C, PIK3CD, HOGA1, SLC9A1, BBC3, GSTA5, PPA2, GSS, CPT1C, PGM2, TEK, SLC32A1, CREB3L1, PTGER2, DRD2, DDO, BBOX1, NIT2, FGF18, LTBR, APOA1, CACNA1B, GNAI2, EPOR, FABP4, IFNA8, MAPK10, DNMT3B, ACSF3, FOXO3, POLR2G, HADH, PIP4K2B, LAMC3, TYMS, PIK3CA, EGLN1, PGAM4, PIP5K1A, MAPK9, GSTZ1, HMOX1, POLR1E, POLR2C, FN1, CNGA2, PRIM1, AUH, MT-ND6, HACD2, PSPH, PLCB4, IGF1R, ATP5F1A, PNPT1, NOX3, ANGPT1, BHMT, BCL2, MTOR, MT-ND5, PRKACG, TXNDC12, ITGB4, NDUFS7, ENOPH1, PKN3, NT5M, INPP4B, KMT2E, ATP6V1C2, TST, PFKP, SUV39H1, DGKI, G6PC3, IDO1, POLR2I, GNAO1, PRKAG2, HADHA, KRAS, PPP1R12A, POLD2, INPPL1, HMGCS1, MTR, SHMT2, ACAA1, BDNF, G6PD, DERA, GLO1, MCCC1, PRDX6, HDC, NOX1, MAT2A, PDE4A, SYNJ1, PLCD1, VEGFB, PLOD2, MTCP1, PIK3C3, ATP5PO, MT-CYB, CCNB1, GNG2, THBS4, ATP6V1B2, OCRL, GNB1, TP53AIP1, PLIN1, KYAT1, VAV2, ENTPD5, EGF, OXCT1, CDKN2A, ALDH5A1, DGKB, PFKFB3, OXTR, COL4A3, PIPOX, SLC12A5, PFKFB1, PIK3R1, TKT, BAX, POLR2J3, PPP1CC, DPYD, LAMA2, PAH, NME4, TECR, POLD4, PIKFYVE, NDUFA1, GSTA2, GCDH, PRKAA1, POLR2J2, YWHAH, COXFA4L2, COL11A1, RAB10, CCNB3, PPM1D, DDB2, CCNB2, UBC, INMT, DDC, NDUFC2, PDHA2, PI4K2B, COL5A1, NDUFV3, CNGB3, NME3, PCK2, NPPA, ADH7, ATP6AP1, STRADB, PPA1, RICTOR, ATP12A, AOC1, ADH6, SORBS1, ACACB, ADSS2, GABRA4, CAB39, BPNT2, GPX5, ALDOA, RRM2, CTH, MYB, IFNGR2, PIP5K1B, NDUFB2, ACOT1, CTPS2, LIPE, SARDH, FGF22, RAB2A, POLR2H, SLC38A2, LDHC, OAT, ADCY4, GSTA4, BRCA1, RPRM, PPP2R5C, ACAD8, ENTPD3, PRKCG, ROCK2, ACSL4, PLCG2, PNMT, TRAK2, ALDH3A1, SIAH1, PPP2R5E, TNNI3, FGF14, LAMB3, NOS2, ALDH3B2, TIMP1, COL5A2, NDUFB7, CAMK2B, RAB14, FAH, KCNJ6, PYCR1, CDIPT, MT-ND4L, FLT4, UQCR11, POLE, PRPS2, PPT2, NR1H3, PDPK1, GPT2, COL4A4, COX4I2, ATM, CRTC2, LPAR5, EIF4E, DBT, PRKAG1, L3HYPDH, EHMT1, CALML6, CSH2, FXYD2, LPAR2, MKNK1, ACAT2, ALDH1B1, POLR3GL, PLCD3, NDUFB9, GFPT1, MT-ND4, ADCYAP1R1, FGF9, KYAT3, IFNA10, PPP2R2C, IL7R, HTR1A, GNG7, ATP6V1B1, ECHS1, SLC2A1, H6PD, IPPK, NDUFA2, LDHB, DAO, OTC, CDA, ATP1B4, HPD, TNXB, MAPK8, GABRA1, SCD5, ALDH4A1, ATP6V1F, CNGA3, IRS2, PI4K2A, ATP4B, ORAI1, POLR1A, CYP4A11, G6PC1, RPS6KB2, PDE4C, RBX1, SLC6A1, TFRC, CNDP2, CAMKK2, NDUFS6, COX7A2L, FBP1, LAP3, KMT5A, ERBB2, IL7, PLCE1, MCAT, STEAP3, LAMC2, CCNG2, SETD7, IBSP, ENO2, AKT3, PFKFB2, AASS, RPTOR, PGAM2, MGST2, GNB2, COL4A2, COX7A1, UPRT, PDGFRB, SMS, ATF2, PLN, FABP1, YWHAZ, ASH1L, AMDHD1, COLGALT1, CKB, NRAS, MAPK1, SGK3, DBI, FGF3, GNG13, SUCNR1, RPE, YWHAB, GAD2, NDUFA12, HTR1E, EGLN2, GSTA1, HIBCH, ACMSD, ENTPD4, FGF17, TNR, ADH5, KMO, JAK1, PLD1, COL4A6, PPARGC1A, TPH2, ATP2B1, CSH1, EFNA5, HAAO, POLR3D, CYP1B1, NDUFS1, COX7C, MAOB, PLCD4, GNGT1, SERPINB5, PLCB3, ATP5PF, NGF, EPHA2, ITGA7, ADIPOQ, GSTM1, COXFA4, SDHD, HNMT, AOX1, ROCK1, PPARD, THBS3, COX4I1, PIK3C2G, ACACA, RPS6, ATR, OSM, CAMK2A, CFTR, ALDH1A3, ATP1A1, POLR3H, ALDH7A1, P4HA1, SIRT1, TP73, PDGFB, COX6A1, FOLH1, NFKB1, PRKACA, PPP2CA, GRIA3, TAT, CHRM2, MGST3, IL4R, GLUL, KIT, PNP, MT-ND2, SAT2, FABP5, COX6B2, RAC2, NSD1, ITGA11, ELOVL2, SDS, OPLAH, PTGER3, ACSL6, COL5A3, NDUFB8, RELA, PRODH2, SUCLA2, IKBKG, DMGDH, P4HA2, DLST, COX15, ACOX2, F2R, INPP5D, ACOX3, CNGA1, ACOX1, POLE2, PLOD3, ENTPD1, AMD1, DPYS, RRAS2, RXRA, POLR3E, POLR3K, POLA2, GABRR1, NDUFV2, APIP, VEGFD, SYNJ2, ASPNAT, PIK3R3, GNAI3, LAMA3, HTR1D, SESN1, HTR1F, FFAR2, GATM, INPP5J, BCKDHA, AHCY, CAMKK1, GPHN, TBC1D1, SLC38A3, CALM3, TKTL2, ACO2, PKN1, HMGCL, YWHAG, AHCYL2, ATP5MC3, SLC27A4, UQCRFS1, CASP9, MMUT, LAMB4, GLUD1, ITPA, TPO, ATP2A2, ADRB2, EI24, HMGCS2, NDUFA11, NT5C1A, ADCY7, ILK, ELOVL5, NDUFC2-KCTD14, PPP2R2B, AMH, TNC, SMOX, FADS1, SLC27A5, CYP8B1, GLYCTK, PRODH, GK, PPP1CB, PMAIP1, PLCZ1, MT-CO2, ABAT, PGK2, CALM1, KMT2C, SRR, CREB3L2, NOS3, NDUFA13, MYC, ATF6B, CALM2, HNF4A, FGFR4, ASPA, TP53, PDGFRA, GNB4, POLR2B, FGF7, RAF1, FBP2, GSTM4, GGT7, ATP4A, ACOT7, CDS1, GABARAPL2, APAF1, TPH1, GPX2, PPP2CB, CSF3R, PGAM1, GTSE1, NFATC1, ITGA2, CHEK1, PIK3AP1, POLR1C, NUDT2, PDHA1, KITLG, ULK1, NDUFS3, GAPDH, ATF4, MECR, ATP1B1, HK3, ACYP1, ATP5MF, PDK1, OSMR, ALDH9A1, CANT1, HSP90AB1, POLR2L, NT5C3B, AHCYL1, KMT2A, INPP5E, SHMT1, STK11, BRAF, PGLS, HMGCR, IGFBP3, SHISA5, SLC27A6, UROC1, MT-CO1, CASP3, ACYP2, PRKCB, FTCD, ACOT4, IRS4, POLR3B, UQCRB, ADSL, MMP1, ATP2B4, FGF13, UCK2, GABRG1, VEGFA, PCCA, INPP5K, GSK3B, PIP5K1C, RBL2, CNGB1, PPP2R3C, ADORA1, NDUFS4, RAP1B, LDHA, APOA2, IDO2, RXRB, PLCG1, FABP2, SLC38A1, ATP5PD, EIF4E2, FGF10, FASLG, EHHADH, IDH3G, ATP6V1H, RELN, LHPP, EFNA1, ADCY8, CHDH, COL11A2, CSF1R, TMLHE, BCL2L1, PPARA, VAV3, P4HA3, SGK1, TYR, PPP2R2D, GNMT, ATP6V0C, ATP1A2, YWHAQ, APOC3, NDUFAB1, COL1A2, FH, COP1, AKT1S1, SFN, GSTT1, AK9, HSP90B1, TK1, AMT, GRIN1, SLC27A1, GPR119, EGLN3, ATP5MC2, MT-ATP6, PPP2R3B, POLR2E, STRADA, GNGT2, GSTO1, SOX9, ATP6V1D, CYP27A1, GRIA2, ACADSB, TF, ITPKA, NDUFB5, FOXO1, HTR6, ADIPOR1, NDUFA5, TXNRD3, COX5B, CD82, PSAT1, ADIPOR2, GPX8, AADAT, COL2A1, NDUFA10, CACNA1D, IDH1, LDHAL6B, CACNA1C, UQCRQ, ASS1, CNGA4, PRKACB, ADGRB1, YWHAE, GADD45G, LDHAL6A, BCAT2, DGKQ, PHYKPL, PPP2R2A, TCL1A, GHRL, NDUFA9, ALDOC, GRIN2B, INS, AOC3, PRKAB2, FOS, MT-ND1, PHLPP2, GOT1, CCND3, RCHY1, PHGDH, CHUK, EDN1, GPX3, ITPR1, ZMAT3, UPP1, GLS, MAT1A, HTR1B, GRIN3A, CCNA2, ATP5ME, MDM2, ALAS2, CAT, ACSL3, LAMA5, RPS6KA2, ACLY, LAMB2, EIF4B, HAGH, NT5C1B-RDH14, RRAGC, RPIA, CBS, VHL, ALAS1, RRAS, SERPINE1, ACADL, VIPR2, ADORA2A, PIK3C2A, IKBKB, NDUFA7, FGFR2, KMT5B, SDSL, GLP1R, ACAT1, GRIN2D, CDKN1A, GNB3, IFNAR2, IL6R, SETD1B, PLTP, GSR, IL2RA, ATP1B2, DBH, NDUFB6, PIK3R2, THBS2, EIF4E1B, SOS1, GCSH, MLST8, NAGS, SAT1, COX5A, ME3, AGXT2, IMPA2, ELOVL3, NSD3, ITPKB, CASP8, INPP5B, ITGA3, FGF2, GPT, TLR2, GHR, PI4KA, CSF1, ITGB7, ITGB8, EIF4EBP1, VAV1, DHODH, COL6A6, ATP6V1G2, MT-ND3, POLE4, COL6A1, SCD, GH2, GNG4, SDHC, INPP4A, AQP7, PRLR, ADPGK, AKT1, FXYD1, NOS1, SUV39H2, PFKM, SOS2, PFKL, GLYAT, GPX7, DGKG, INPP5A, SRC, OGDH, NDUFB3, SDHA, RAP1A, NME6, ATP6V1E1, BPGM, COMT, PRL, TPI1, GLDC, CAMK4, ACSBG1, IL6, GCAT, ELOC, EEF2K, NT5C2, FABP6, OLAH, GPI, RIMKLB, GABARAPL1, ALDH3A2, ATP5MG, PLCL1, PRKAG3, ADCY3, GAD1, JUN, ADI1, BCL2L11, TYRP1, ULK2, PPP2R1A, EEF2, LPAR4, SDHB, NDUFA6, PDE4B, ATP1B3, ADCY10, DGKE, CKMT1B, ACSS2, CALML3, ATP6V0B, ATP6V0E2, ITGB5, ATP6V0D2, EP300, LDHD, HCAR1, RGN, LAMA1, HGD, MYL9, GSTM5, MPST, ATP6V1G1, GABBR2, AFMID, TP53I3, CUL2, GABRA3, HIBADH, CYP1A2, CYC1, AGXT, CMPK1, PIP4K2A, ITGB1, ACSL1, POLE3, ATP6V0D1, GPX1, GABARAP, CKMT1A, CAMK2G, ADCY1, BCKDHB, ENTPD8, SLC27A2, LEPR, EFNA4, FGF5, GABRP, COL24A1, PLCB1, ATP5MC1, ITPR2, ITGB6, ACO1, IL4, IL3RA, RPS6KA1, GRIN2C, TIAM1, MCEE, PCK1, CPS1, IFNAR1, ITGA5, SESN2, AACS, OXCT2, POLR2A, GNG8, IDH2, IDH3B, MLYCD, GABRR2, HCN2, GGT1, TK2, PIK3CG, PYCR2, ATP5PB, ASL, PERP, CDK2, CREB3, ADH1B, POLR2K, COL4A1, CREB1, HK1, LAMA4, ATP6V1E2, UQCRC2, TALDO1, PKM, RRAGA, AFDN, RHEB, ADCY6, FGF4, HADHB, KYNU, OLR1, ADRA1A, GNAS, SYK, FAS, RAB8A, GCK, GNG5, ITGA4, GABRE, FGF6, ATP5F1D, PDHB, PRKCA, ALDH3B1, FGF16, CYP4A22, IL4I1, THEM4, FASN, NDUFS8, LPAR1, ITGA8, POLR2F, LEP, DGKD, ALDH6A1, TXNRD1, IRS1, HSD17B10, ECI1, PTK2, PPAT, CDS2, SUCLG2, GK2, AGMAT, COX11, ME2, POLR3F, ADCY5, ADH4, HYKK, GSTK1, RRAGD, FGF12, RAPGEF3, SRM, GGT6, LAMC1, GNG3, GGT5, DTYMK, COL27A1, CALML5, VEGFC, DGKA, HAL, ACSBG2, COL6A5, GABRD, OXSM, TCIRG1, TCL1B, TXNRD2, IFNA17, KMT5C, EHMT2, CCNE2, NDUFB10, EGFR, GPX4, PDE3A, MAP2K1, ATP5F1B, ACADVL, CPT1A, ITPR3, GSTT2B, CD19, JAK2, CREB5, ITGA1, ITPK1, EFNA2, HCAR3, ALDH2, ACOT12, COX6A2, PPT1, CDK6, INPP1, ME1, ODC1, DOT1L, CARNS1, IFNA16, RRAGB, COX7B2, CD36, ECI2, NDUFB4, DCK, CDKN1B, NDUFS5, ADH1C, GABRR3, GADD45B, ATP6V0A2, PIDD1, GSTA3, ANGPT2, TNFRSF10B, COX7B, MCCC2, RHOA, AZIN2, STAT3, GLS2, GNAI1, GOT2, COX8A, BAD, MIF, CAD, TDO2, PRKX, PC, PGM1, KMT2B, GSTM2, DGKZ, CDO1, MTM1, GCLC, LPL, GLI3, CREBBP, RBKS, CREB3L4, ITGA2B, NSD2, PPP1R1B, IGF1, PTCH1, DNMT1, ALDOB, CMPK2, COX10, ADSS1, PRKAB1, GLUD2, CPT1B, TH, POLR3G, GSTM3, PFKFB4, PRIM2, RAB11B, ATP1A3, PPARG, CHRM1, UCK1, FGF20, ITGAV, RPS6KA3, POLR3A, FGFR3, SLC38A5, OGDHL, CKMT2, HTR4, PGK1, NME2, CSF3, ATP5F1C, RPS6KB1, RAC3, FGF1, ACOT2, RPS6KA6, MAT2B, TNN, MCL1, ASMT, PDE4D, ANGPTL4, PDE3B, PI4KB, ITPKC, CPT2, CCNE1, HIF1A, ATP6V0A1, DCTD, GABRA5, PIK3R5, GSTT2, CACNA1A, AANAT, IFNA4, NT5C, VTN, ATP6V0E1, PLCB2, DCTPP1, ATP2B3, TKTL1, ITGB3, CKM, RRM2B, LAMB1, COLGALT2, IMPA1, HSD17B12, GSTO2, ALDH18A1, LPAR3, CYP1A1, CDK1, GABRB3, FGF19, GADD45A, ARG1, G6PC2, NME1, ADCY9, ARG2, NT5C3A, FGF8, CHAD, RIMKLA, RRM1, IFNA13, BAAT, ITGA9, ELOVL6, HGF, POLR2J, GCLM, ADCY2, NDUFA3, MGST1, PRPS1L1, PKN2, GNG11, ACAA2, ADRB1, PLD2, NDUFV1, UQCR10, COX8C, ASNS, CAB39L, EDNRA, BCAT1, GABRA2, SUCLG1, POLD1, ADH1A, HACD1, DDIT4, IVD, GABRB1, GYS1, PTEN, ATP1A4, CACNA1S, GALM, EFNA3, ULK3, HCN4, COL3A1, PPP2R3A, ENO1, ELOVL7, GHSR, ANGPT4, HHIP, PYCR3, JAK3, POLR1H, HKDC1, HAP1, GGCT, ACSL5, SLC6A11, ABCC4, SCP2, HK2, PLOD1, NPY, CACNA1F, PDGFC, RXRG, POLR1D, GNG10, MTAP, ATP2B2, PRKCZ, KMT2D, MDH1, COX6C, ACY1, CREB3L3, GPX6, FSHB, TSHR, RAC1, GYS2, PPP2R5D, UCKL1, NME7, SETMAR, TYMP, TSC2, MT-CO3, CYBB, POLD3, MT-ATP8, GABRA6, POLA1, NSF, GRHPR, ELOVL4, SETDB1, SGK2, GSTP1, AOC2, FGF21, NGFR, ATP6V1A, NT5C1B, MRI1, NDUFA8, FABP7, CCND2, MAP3K7, PKLR, CYP7A1, ATP6V0A4, DGKH, NFKBIA, GAMT, FABP3, ANPEP, PHLPP1, FGFR1, FAHD1, PDGFD, PRPS1, CCNG1, ELOVL1, ATP6V1C1, CS, ATP5F1E, NT5E, DRD1, MAPK3, GRIN3B, COX6B1, GAPDHS, PECR, PIK3CB, C8orf44-SGK3, PCCB, UCP1, NDUFB1, SREBF1, ARAP3, NDUFB11, AKT2, GFPT2, MKNK2, IFNG, UMPS, EPO, DCT, POLR2D, FLT1, CHEK2, AKR1A1, THBS1

Column: jiy173_suppl_supplementary_lachmandas_table_s6.xlsx-Sheet1-Table_S6_Metabolic_cQTL_genes_and_associated_metabolic_pathways; jiy173_suppl_supplementary_lachmandas_table_s7.xlsx-Sheet1-Unnamed_1
Caption: This analysis generated 47 cQTL SNPs from 28 metabolic genes (Figure 2A, 2B, **Supplementary Table S6**)  Click here for additional data file
Genes (28): ALDH3A1, PFKP, MCCC2, RRM1, GSTM3, GSTM2, AGMAT, ALDH3A2, UPP1, ADPGK, IL4I1, GALM, PLCG2, DPYD, INPP5D, PIK3C2B, PHGDH, IDH2, ANPEP, PSAT1, LDHA, PRPS1L1, CANT1, PNPT1, GSTA3, INPP4A, LAP3, PIK3C2G
